Paper: PMC12061146
Gene lists read by software from the paper's tables and supplementary files (Rummagene). Names were converted to human gene symbols, whatever the organism studied; row order is not kept.

Column: pone.0323271.s003.docx-0-S3_Table_FISH_probe_description
Genes (8): ALK, MET, NTRK3, RET, NTRK1, BRAF, ETV6, NTRK2
